Paper: PMC7068659
Gene lists read by software from the paper's tables and supplementary files (Rummagene). Names were converted to human gene symbols, whatever the organism studied; row order is not kept.

Column: ol-19-04-2739.nxml--Gene
Caption: samples in the tTMB-H group compared with tTMB-L group (P=0.0013, 0.0152 and 0.0347, respectively; **Table II**)  Gene mutation rates in a total of 81 patients with hepatocellular carcinoma, including 26 samples with tTMB-H and 55 samples with tTMB-LTP53TERTARID1ACTNNB1AXIN1MLL2LRP1BRB1ARID2APCMLLATRXPTENPBRM1KRASATMNCOR1
Genes (16): APC ARID1A ARID2 ATM ATRX AXIN1 CTNNB1 KMT2A KRAS LRP1B NCOR1 PBRM1 PTEN RB1 TERT TP53
